Paper: PMC11612306
Gene lists read by software from the paper's tables and supplementary files (Rummagene). Names were converted to human gene symbols, whatever the organism studied; row order is not kept.

Column: 44318_2024_267_MOESM6_ESM.xlsx-E_RNA_Pol_II_Involved-Unnamed_0
Genes (41): GTF2E1, GTF2E2, INTS10, INTS11, INTS12, INTS5, INTS7, INTS8, MED1, MED10, MED11, MED12, MED14, MED16, MED17, MED20, MED23, MED24, MED25, MED27, MED30, MED31, MED4, POLR2A, POLR2B, POLR2C, POLR2I, POLR2J, SRSF1, SRSF2, SRSF3, SRSF4, SRSF5, SRSF6, SRSF7, SRSF9, TAF1, TAF10, TAF12, TAF3, TAF9
